Paper: PMC10176933
Gene lists read by software from the paper's tables and supplementary files (Rummagene). Names were converted to human gene symbols, whatever the organism studied; row order is not kept.

Column: 12967_2023_Article_4145.nxml--A_PP2A
Caption: tumor = 1 and non-tumor = 0, we next calculated the Spearman correlation for PP**2**  Top 10 PP2A-genes and EMT-genes in PDAC-datasetsGenePPP2R1BPPP2R2DSETBP1PPME1KIAA1524ARPP19PPP2R5ETIPRLANP32APPP2R2A
Genes (10): ARPP19, CIP2A, PPME1, PPP2R1B, PPP2R2A, PPP2R2D, PPP2R5E, SETBP1, STRN, TIPRL

Column: 12967_2023_Article_4145.nxml--Unnamed_3
Genes (10): ANP32A, ARPP19, CIP2A, PPME1, PPP2R1B, PPP2R2A, PPP2R2D, PPP2R5E, SETBP1, TIPRL
